Source: Rummagene, which extracts columns of genes from supplementary tables. Genes are given as human symbols even where the study used another organism, and not in the table's order.

Genes (19): ACTN1, ACTN2, APP, EGF, F13A1, FN1, GPI, RAC2, RHOB, RHOBTB2, RHOF, RHOG, RHOQ, RHOT1, SPARC, TGFB3, TKT, TPI1, VEGFA
Column: 12864_2021_7453_MOESM9_ESM.xls-sheet1-Unnamed_2
Caption: in focal adhesion pathway, accounting for the highest proportion of the hub genes (Table **S6**)  Additional file 9: Table S6. Information of the top 20 hub genes

Genes (12): B2M, CDK2, FYN, GAPDH, GSK3B, KIFC1, MAPK8, MYLK2, PAK1, PAK3, PLAC9, RAC2
Column: 12864_2021_7453_MOESM5_ESM.docx-0-Gene_name
Caption: all have a high level of expression with FPKM > 10. The primers (Table **S2**)  Additional file 5: Table S2. Primer sequences for qPCR

Paper: PMC7937270
